Paper: PMC8528601
Gene lists read by software from the paper's tables and supplementary files (Rummagene). Names were converted to human gene symbols, whatever the organism studied; row order is not kept.

Column: DM2021-7897994.nxml--Id
Caption: differences of the included factors in the constructed logistics regression model are shown in **Table 4**  Prediction factors for recurrence after radiationβ(intercept)COL5A1COL3A1COL4A1COL15A1
Genes (8): COL15A1, COL1A2, COL3A1, COL4A1, COL5A1, PLA2G4A, STARD13, TGFBR2
